Paper: PMC9894880
Gene lists read by software from the paper's tables and supplementary files (Rummagene). Names were converted to human gene symbols, whatever the organism studied; row order is not kept.

Column: Table4.XLSX-Table_S4-Supplementary_Table_S4_Top_50_differentially_expressed_genes_of_each_cell_population_across_normal_tissues
Caption: Click here for additional data file
Genes (515): A2M, ACAP1, ACKR1, ACP5, ACSL4, ACTA2, ACTG2, ADAM28, ADCYAP1, ADH1B, ADIRF, AGER, AIF1, AKAP12, ALAS1, ALB, ALOX5AP, AMY2A, AMY2B, ANXA1, AP1S2, APOA1, APOA2, APOBEC3A, APOBEC3G, APOC1, APOC3, APOD, APOE, AQP1, AREG, ARHGAP18, ARHGDIB, BANK1, BATF, BCAM, BCL11A, BCL2A1, BGN, BIN2, BIRC3, BLK, BTG1, C11orf96, C1QA, C1QB, C1QC, C1R, C1S, C1orf162, C1orf54, C3, C5AR1, C7, CA4, CALD1, CALHM6, CAPG, CAV1, CAVIN1, CAVIN2, CAVIN3, CCDC50, CCDC80, CCL17, CCL18, CCL2, CCL20, CCL21, CCL3, CCL4, CCL4L2, CCL5, CCN1, CCN2, CCN5, CCR7, CD14, CD163, CD1C, CD1E, CD2, CD247, CD27, CD36, CD37, CD38, CD3D, CD3E, CD3G, CD40LG, CD52, CD59, CD68, CD69, CD7, CD74, CD79A, CD79B, CD83, CD86, CD8A, CD8B, CD9, CD96, CDC42SE2, CEBPB, CEL, CELA2A, CELA2B, CELA3A, CELA3B, CFD, CFP, CKB, CLDN5, CLEC10A, CLEC14A, CLEC1B, CLEC4E, CLEC4G, CLEC7A, CLIC3, CLPS, CLU, CMC1, CNN1, COL1A1, COL1A2, COL3A1, COL6A1, COL6A2, COL6A3, CORO1A, COTL1, COX7A1, COXFA4L2, COXFA4L3, CPA1, CPA2, CPA3, CPB1, CPM, CPVL, CREM, CRHBP, CRYAB, CSF2RA, CSF3R, CSRP1, CSRP2, CST3, CST7, CSTA, CSTB, CTNNBL1, CTRB1, CTRB2, CTRC, CTSB, CTSD, CTSG, CTSS, CTSW, CTSZ, CXCL12, CXCL14, CXCL8, CXCR4, CXCR6, CYB561A3, CYBB, CYTIP, DCN, DDIT4, DEPP1, DERL3, DES, DNAJB9, DNASE1L3, DPT, DSTN, DUSP2, EAF2, ECRG4, EDN1, EFEMP1, EGFL7, EMP1, ENG, EPAS1, EREG, ESAM, EVL, EZR, FABP1, FABP4, FBLN1, FBN1, FBP1, FCER1A, FCER1G, FCGR2B, FCGR3A, FCN1, FCN2, FCN3, FCRLA, FGFBP2, FGL2, FHL2, FKBP11, FKBP2, FLNA, FN1, FOSB, FPR1, FRZB, FSTL1, FTH1, FTL, FXYD2, FXYD3, G0S2, GATA2, GCA, GCHFR, GLUL, GNG11, GNG7, GNLY, GP2, GPNMB, GPR171, GPR183, GPX1, GPX3, GRN, GSN, GZMA, GZMB, GZMH, GZMK, GZMM, H4C3, HCST, HDC, HERPUD1, HES1, HLA-DMA, HLA-DMB, HLA-DPA1, HLA-DPB1, HLA-DQA1, HLA-DQA2, HLA-DQB1, HLA-DQB2, HLA-DRA, HLA-DRB1, HLA-DRB5, HMGB2, HOPX, HP, HPGD, HPGDS, HSP90B1, HSPB1, HYAL2, ICOS, ID1, IDO1, IFI27, IFI30, IFITM3, IFNG, IGFBP5, IGFBP6, IGFBP7, IGLL5, IL1B, IL1R2, IL2RB, IL2RG, IL32, IL33R, IL6, IL7R, IRF7, IRF8, ITGB2, ITM2C, JCHAIN, JUND, KIT, KLRB1, KLRC1, KLRD1, KLRF1, KRT18, KRT19, KRT7, KRT8, LAPTM4A, LCK, LEPROTL1, LGALS2, LGALS3, LGALS4, LILRA4, LIMD2, LIPA, LMNA, LMO4, LMOD1, LSP1, LST1, LTB, LTBP4, LTC4S, LUM, LY9, LYZ, MANF, MAOB, MARCO, MATK, MCAM, MCEMP1, MDK, MEF2C, MFAP4, MFAP5, MFGE8, MGP, MMP2, MNDA, MRC1, MS4A1, MS4A2, MS4A4A, MS4A6A, MS4A7, MSR1, MT-ND4L, MT1E, MT1G, MT1M, MXD1, MYDGF, MYH11, MYL9, MYLK, MZB1, NAMPT, NAPSA, NCOR2, NFKBIA, NHERF2, NKG7, NOTCH3, ORAI2, PALLD, PCOLCE, PDIA4, PDIA6, PDK4, PECAM1, PFN1, PHGR1, PIK3IP1, PIK3R1, PIM2, PKIB, PLA2G1B, PLAC8, PLAC9, PLAUR, PLD4, PLN, PLVAP, PNLIP, PNLIPRP1, POU2AF1, POU2F2, PPP1R14A, PPP2R5C, PRDX4, PRF1, PRSS1, PRSS3, PSAP, PTGDS, PTGS1, PTGS2, PTPRB, PTPRC, PTPRCAP, PTPRE, PYHIN1, RAB27B, RAC2, RAMP2, RAMP3, RARRES2, RBP1, REG1A, RERGL, RGS1, RGS10, RGS13, RGS2, RGS5, RHEX, RHOH, RNASE6, RORA, RUNX3, S100A11, S100A12, S100A8, S100A9, S100B, S1PR5, SAMSN1, SARAF, SAT1, SCGB3A1, SCGB3A2, SDF2L1, SEC11C, SELENOM, SELENOS, SELL, SERPINE2, SERPINF1, SFRP2, SFRP4, SFTPA1, SFTPA2, SFTPB, SFTPC, SGK1, SLC11A1, SLC18A2, SLC26A2, SLPI, SMIM14, SNCG, SNX3, SOCS1, SOCS3, SOD2, SOD3, SORBS2, SPARC, SPARCL1, SPCS1, SPCS2, SPCS3, SPI1, SPIB, SPINK1, SPOCK2, SPON2, SRGN, SSR3, SSR4, STC1, STK17A, STK4, STMN1, STXBP2, SYCN, SYTL3, TAGLN, TCF4, TCIM, TCL1A, TFF3, TFPI, THBS1, TIMP1, TIMP3, TINAGL1, TKT, TM4SF1, TMEM100, TNFAIP3, TNFRSF13B, TNFRSF17, TNFSF10, TNXB, TPM1, TPM2, TPSAB1, TPSB2, TRAT1, TSC22D1, TSPAN13, TTR, TUBA1B, TUBA4A, TYMP, TYROBP, UBE2C, UBE2J1, VCAN, VPREB3, VSIG4, VWA5A, VWF, XBP1, XCL1, XCL2, ZG16

Column: Table5.XLSX-Table_S5-Supplementary_Table_S5_Top_50_differentially_expressed_genes_of_each_fibroblast_subtype_across_normal_tissues_and_tumors
Caption: Click here for additional data file
Genes (274): A2M, ABCA8, ACTA2, ADAM12, ADAM28, ADAMDEC1, ADH1B, ADIRF, AEBP1, AGT, ALDH1A1, ANGPTL4, ANTXR1, APOD, APOE, ATF3, BAMBI, BEX1, BEX3, BGN, BMP4, BMP5, BMP7, C11orf96, C1QTNF3, C1R, C3, C7, CALB2, CAV1, CCDC80, CCL11, CCL13, CCL21, CCL8, CCN1, CCN5, CD24, CD81, CEBPB, CEBPD, CFB, CFD, CHRDL1, CLDN1, CLU, COL10A1, COL11A1, COL12A1, COL1A1, COL1A2, COL3A1, COL4A1, COL4A2, COL5A1, COL5A2, COL6A1, COL6A3, COL8A1, COL9A3, COLEC11, COMP, COXFA4L2, CP, CPVL, CRABP2, CST1, CST3, CTHRC1, CTSB, CTSC, CTSK, CXCL1, CXCL12, CXCL14, CXCL2, CXCL6, CXCR4, CYTL1, DCN, DEPP1, DES, DKK1, DLX5, DMKN, DNAJA1, DNAJB1, DPT, DUSP1, EDIL3, EDN3, EDNRB, EFEMP1, EGFL6, ERRFI1, EZR, F3, FABP4, FABP5, FBLN1, FBLN5, FHL2, FLNA, FN1, FOSB, FOXF1, FXYD1, GADD45B, GADD45G, GAS1, GEM, GJA4, GJB2, GPC3, GPNMB, GPX3, GSN, H3-3A, HAPLN1, HAS1, HBB, HES1, HES4, HIGD1B, HMGN3, HNRNPA1, HP, HS3ST1, HSD17B2, HSP90AA1, HSPA1A, HSPA1B, HSPA6, HSPH1, IER3, IFI27, IFI6, IGF1, IGFBP3, IGFBP6, IGFBP7, INHBA, ISG15, ISLR, ITLN1, ITM2A, ITM2C, JCHAIN, JUN, JUND, KLF2, KLF6, KRT18, KRT19, KRT8, LHX9, LRRC15, LTBP4, LXN, MAP1B, MARCKSL1, MDK, MEST, MEX3A, MFAP2, MFAP4, MFAP5, MGP, MGST1, MLLT11, MMP1, MMP11, MMP14, MSLN, MSX2, MT-ND1, MT1E, MT1G, MT1M, MT1X, MT2A, MXRA5, MYH11, MYH9, NNMT, NOTCH3, NR4A1, NSG1, OGN, PALLD, PCOLCE2, PCSK1N, PDGFRA, PDK4, PEG10, PEG3, PHLDA1, PI16, PIM1, PITX1, PLA2G2A, PLAC9, PLAT, PLAU, PLPP3, POSTN, PPP1R14A, PRG4, PROCR, PTCH1, PTGDS, PTGIS, RAB31, RACK1, RARRES1, RBP1, RGS10, RGS16, RGS5, RNASE1, RPL35A, RPS12, S100A1, S100A10, S100A4, SAA1, SAT1, SCARA5, SDC1, SELENOP, SERPINE1, SERTAD1, SFRP1, SFRP2, SGK1, SLC12A8, SLC2A3, SLPI, SNRPE, SOD2, SOD3, SOX4, SOX6, SPARC, SRPX, ST13, STAR, STMN1, STMN2, SULF1, SVEP1, TAGLN, TCF21, TCIM, TFPI2, THBS2, THY1, TIMP1, TIMP3, TINAGL1, TM4SF1, TMEM176A, TMEM176B, TNNT1, TNXB, TPM1, TPM4, TRPA1, TUBB2B, UPK3B, VCAN, WIF1, WT1, YBX3

Column: Table3.XLSX-Table_S3-Supplementary_Table_S3_Top_50_differentially_expressed_genes_of_each_cell_population_for_multi-cancer
Caption: Click here for additional data file
Genes (437): A2M, ACAP1, ACKR1, ACP3, ACSL4, ACTA2, ADAM28, ADAMTS4, ADCYAP1, ADGRL4, ADIRF, ADRB2, AEBP1, AGR2, AIF1, AKR1C2, ALOX5, ALOX5AP, ANXA1, APOBEC3G, APOC1, APOD, APOE, AQP1, AREG, ARHGAP18, ARHGAP24, ARHGDIB, ARHGEF6, AZGP1, BANK1, BATF, BCL2A1, BGN, BIRC3, BLK, BTG1, BTG2, BTK, C11orf96, C19orf33, C1QA, C1QB, C1QC, C1R, C1S, C1orf162, C3, CALCRL, CALD1, CALHM6, CAPG, CAV1, CAVIN1, CAVIN2, CAVIN3, CCDC80, CCL18, CCL3, CCL4, CCL4L2, CCL5, CCN2, CCR7, CD14, CD19, CD2, CD22, CD24, CD247, CD27, CD34, CD37, CD3D, CD3E, CD3G, CD48, CD52, CD53, CD68, CD69, CD7, CD74, CD79A, CD79B, CD83, CD8A, CD8B, CD9, CD93, CD96, CDH5, CEACAM6, CLDN3, CLDN4, CLDN5, CLEC14A, CLU, CNRIP1, COL11A1, COL12A1, COL15A1, COL18A1, COL1A1, COL1A2, COL3A1, COL4A1, COL4A2, COL5A1, COL5A2, COL6A1, COL6A2, COL6A3, CORO1A, COTL1, COX4I2, COXFA4L2, COXFA4L3, CPA3, CPVL, CRIP1, CRIP2, CRISPLD2, CSF3R, CSRP2, CST3, CST7, CSTB, CTHRC1, CTSB, CTSD, CTSG, CTSK, CTSL, CTSS, CTSW, CTSZ, CXCL10, CXCL13, CXCL14, CXCL8, CXCR4, CYBB, CYTIP, DCN, DERL3, DSTN, DUSP2, EGFL7, ELF3, EMCN, ENG, EPAS1, EPCAM, ERLEC1, ESAM, ETS1, EVL, FABP4, FBLN1, FCER1G, FCGR2A, FCGR3A, FCGR3B, FCMR, FCN1, FCN3, FCRL5, FCRLA, FGL2, FKBP11, FKBP2, FLT1, FN1, FOSB, FOXP1, FPR1, FRZB, FTH1, FTL, FXYD3, FXYD5, FYB1, G0S2, GATA2, GCA, GDF15, GIMAP7, GJA4, GLUL, GNG11, GNLY, GPNMB, GPR183, GPR65, GPX1, GPX3, GRAP2, GRN, GSN, GZMA, GZMB, GZMH, GZMK, GZMM, H2AJ, HCST, HDC, HERPUD1, HIGD1B, HLA-DMA, HLA-DMB, HLA-DPA1, HLA-DPB1, HLA-DQA1, HLA-DQA2, HLA-DQB1, HLA-DRA, HLA-DRB1, HLA-DRB5, HPGD, HPGDS, HSP90B1, HSPG2, HVCN1, HYAL2, ID1, ID2, ID3, IFI27, IFNG, IGFBP3, IGFBP4, IGFBP5, IGFBP7, IGLL5, IL1B, IL2RG, IL32, IL33R, IL7R, INSR, IRF8, ISLR, ITGB2, ITM2C, JCHAIN, JSRP1, KIT, KLK2, KLK3, KLRB1, KLRC1, KLRD1, KRT17, KRT18, KRT19, KRT7, KRT8, LAG3, LAPTM4A, LAPTM5, LAT, LCK, LCN2, LEPROTL1, LGALS1, LHFPL6, LIMD2, LMO4, LST1, LTB, LTC4S, LUM, LY86, LYZ, MAL2, MAOB, MAP1B, MARCO, MCAM, MEF2C, MFAP4, MFGE8, MGP, MGST1, MMP11, MMP2, MMP7, MNDA, MS4A1, MS4A2, MS4A4A, MS4A6A, MS4A7, MSMB, MUC1, MYH11, MYL9, MYLK, MZB1, NAMPT, NCF1, NCF2, NCOR2, NFKBIA, NFKBIZ, NHERF2, NKG7, NNMT, NOTCH3, NPC2, NSMCE1, PCOLCE, PDGFRB, PDLIM5, PECAM1, PERP, PHGR1, PIK3IP1, PIM2, PLAC9, PLAUR, PLIN2, PLN, PLVAP, PODXL, POSTN, POU2F2, PPP1R14A, PRDX4, PRF1, PSAP, PSCA, PTGDS, PTGS1, PTP4A3, PTPRB, PTPRC, RAC2, RALGPS2, RAMP2, RAMP3, RARRES2, RBP7, RDH11, RGCC, RGS1, RGS13, RGS2, RGS5, RHEX, RNASE1, RORA, S100A12, S100A14, S100A2, S100A6, S100A8, S100A9, S100P, SAMSN1, SARAF, SDF2L1, SEC11C, SELL, SERPINF1, SERPING1, SFN, SFRP2, SFRP4, SLC11A1, SLC18A2, SLPI, SMIM14, SMIM22, SOCS1, SOD2, SOD3, SPARC, SPARCL1, SPCS2, SPCS3, SPI1, SPINK1, SPINT2, SPOCK2, SPON2, SPP1, SPRY1, SRGN, SSR3, SSR4, STC1, STK4, TACSTD2, TAGLN, TCF4, TCL1A, TENT5C, TFF1, TFF3, THBS2, THY1, TIGIT, TIMP1, TIMP3, TINAGL1, TM4SF1, TNFRSF13B, TNFRSF13C, TNFRSF17, TNFRSF18, TNFRSF4, TPM1, TPM2, TPPP3, TPSAB1, TPSB2, TPSD1, TRAF3IP3, TRPM4, TSC22D3, TSPAN1, TSPAN8, TYMP, TYROBP, UBE2J1, VCAN, VPREB3, VWA5A, VWF, WFDC2, XBP1, XCL1, XCL2, ZFP36L2
